Paper: PMC13503312
Source: Rummagene, which extracts columns of genes from supplementary tables. Genes are given as human symbols even where the study used another organism, and not in the table's order.

Column: Table1.xlsx-Sheet1-MLM_GeneSymbol
Genes (733): MAP3K1 RNF4 CRNKL1 FRS2 PRKACA CCND1 ZNF479 MEF2B XPA H3C2 RGS7 TREX1 ACVR1 CUL5 EBF1 PCNA CNBP PEDS1 MSH6 AURKA DICER1 TGFBR2 CLK2 G6PD FUS RAF1 ARHGAP5 CREB3L1 PTCH1 TMPRSS2 MDM4 SLC29A1 RNF213 LIG4 CENPX MYCN RAD9A BRCA2 CHIC2 POLH PTK6 FGFR4 CARS1 CCNB1IP1 NCOR1 EPAS1 JAK1 OGG1 RFC3 FAT4 SYK SLC45A3 SDC4 HELQ HUS1 CDK6 EPHA2 CENPS MYD88 SETBP1 ATP2B3 RUNX1T1 UBE2T NHEJ1 ARID1A DOCK8 DDX10 ERCC5 EXO1 STAT3 TOP3B ABRAXAS1 NFE2L2 MDM2 CDK7 KCNJ5 BARD1 STK11 RHEB DDB1 MTAP SOX9 RNF43 RIT1 FEN1 RECQL5 BMPR1A HEY1 CREB3L2 MCL1 CETN2 HFE PAX8 AREG MAP2K2 CHD2 CRTC1 MAD2L2 BAP1 BRIP1 POLM HOXA11 UBE2N FANCD2 RFC1 LRP1B PRDM9 RPS6KA3 GNAS EIF4A2 BRAF EZR ERCC1 DDIT3 FUBP1 TDP2 CDK4 SOX2 FGF19 ERBB3 AKT1 CYSLTR2 ZFHX3 NCOA3 CANT1 NTRK3 CSF1R XRCC4 RPA2 FLT4 PLXNB1 FOXP1 USP6 SHPRH SGK1 SETMAR RBX1 FES WAS KMT2A KLF4 MYCL GAS7 MNAT1 THBS2 APEX2 ENDOV PER2 XPC AFF4 PPARG MRE11 KNL1 PAX5 IGF2 TFE3 SBDS RBBP8 APC NTRK1 MUS81 TP63 MAPK1 LMNA EMSY PBRM1 XRCC6 HNRNPA2B1 TNFAIP3 ZBTB16 SPOP POT1 FAAP20 FANCI DDR2 POU5F1 ERF HMGB1 ACSL3 RMI1 POLL RAD54L2 IKZF1 SMUG1 CLIP1 RICTOR PSIP1 MED12 NTRK2 MGA BCL2 XRCC3 MLST8 KDM5C SETD2 POLD1 BTK MAP2K4 UBE2A CHEK1 PRDM1 PPP2R1A RFC4 ATP1A1 ALK ITGAV REV1 ELOA CD79B PTPRT EPCAM RAD54B ABCB11 HRAS ANK1 SDHB IL6ST WRN GATA2 ELK4 PRSS1 PARP1 QKI CUX1 PDGFRA PIK3CA DNM2 RPA1 PIK3R2 HMBS TSC2 KDM5A CD274 ZNRF3 U2AF1 NRG1 SPO11 PTPN11 PALB2 PML CLTCL1 CDK12 DMC1 NCOR2 BUB1B ZNF217 ARNT MLLT3 SF3B1 GLI2 MYB CDH10 MBD4 CSF3R NOTCH3 FBXW7 DKC1 ERCC8 PAK1 IGF1R POLE2 SDHAF2 RFC5 PIK3R3 RECQL RAD18 TSC1 BLM SLC25A13 PER1 GTF2H5 FGFR1 PDGFRB UVSSA MPL INPP4B CCNE1 FAAP100 DCLRE1B SLIT2 CDKN1A HNF1A CDKN2C RAD51 ELL ERCC2 CALR HES1 XAB2 MSH4 DDX5 UROD POLB TOP2A EME2 NPM1 RPTOR GSK3B PRPF19 BRD4 GNA11 ERCC3 LASP1 IL7R RAD51D PRF1 GRB2 SH2B3 NSD2 HLTF MYC ERCC4 MEN1 NFKBIA RNF168 HMGA2 PCDH9 GBA1 PAX7 NF2 BTG1 CYP17A1 ETV6 TELO2 SMAD3 TCF7L2 ATR POLI EREG TOP3A YAP1 BCL11B GPC3 FLT1 GATA3 SDHC TCF3 SMARCA2 AKT3 RHBDF2 SDHA RANBP2 SRGAP3 JMJD1C APLF CCNH ERC1 GLI1 RAD9B XPO1 RHOH APTX FAS KEAP1 HDAC2 FANCE AXIN2 FRK SPRED1 NUP93 SMARCB1 CHAF1A MGMT TDG TPMT CREBBP CHD1 CDKN1C MPLKIP RAD1 PARP2 MLH3 RAD54L POLE3 RAD50 WIF1 GSTT1 SMAD2 ACVR1B NHP2 PARP3 APEX1 FANCM CEBPA SPEN CUL4A H2AX RAD23A GTF2H1 EPHA3 RUNX1 VEGFA HOXB13 SDHD PPP4R3B FHIT RET LMO1 GEN1 SLX4 POLK NOTCH2 CXCR4 PRKCH FLT3 PPP4R1 RB1 CDC73 ESR1 PMS1 PPP4R4 GJB2 FANCG ELF3 POLD3 TDP1 PPM1D KRAS LATS2 AEN RHOA PMS2 RAP1GDS1 RAD23B NFIB SEM1 MYOD1 CTNNB1 MSH5 KMT2C GTF2H4 POLE TYK2 GRIN2A PHF6 EIF3E CBL NT5C2 ARID1B MTOR ETNK1 GNAQ PTPN13 PIK3CD TP53BP1 NUDT1 ERCC6 BCL2L1 POU2AF1 TSHR ARID2 MMS19 PTK2 RFWD3 CDH1 ALKBH3 DAXX DCLRE1C TCL1A TRAF7 ROS1 JAK2 DDX6 SMO VHL GTF2H3 NAB2 SFPQ POLQ NTHL1 DIS3 FGF3 FAT1 EZH2 FLCN EXT1 COL7A1 NEIL2 EGFR NABP2 SMAD4 XRCC5 TEAD2 NF1 CTR9 ERBB4 RDM1 PAX3 EPS15 SUZ12 RNF8 ZNF703 GLI3 TOPBP1 PER3 HGF PHOX2B CIITA HUS1B ALKBH2 TBX3 DUT SLX1A PLCG2 NRG3 FANCL ATM IDH1 RXRA TIMELESS FAH RFC2 JAK3 DIS3L2 LATS1 CDK2 CBFB FANCC CACNA1D ZNF750 RPA4 PIM1 PIK3R1 NKX2-1 RAC1 FAM135B MPG RAD51C FOXL2 IDH2 NSD3 DCLRE1A GATA1 BIRC5 NOP10 PREX2 MLH1 CAMTA1 RAD52 JUN CTNND2 B2M RIF1 BCL11A DDX3X CARD11 PRCC HIP1 RPA3 EXT2 DDB2 PRKAR1A BMP5 KMT2D ERBB2 FAN1 BIRC3 AXL HIF1A CUL1 USP1 BRCA1 HFM1 PRDM16 AMER1 PDGFB POLE4 ASXL1 RPS6KB1 PDCD1LG2 SRY SPTA1 HOOK3 NOTCH1 CNOT3 MAX BCORL1 POLN FAM47C PICALM MUTYH EP300 PPP2R2A RBM10 DPYD KDR EME1 SPRTN CCND2 POLG SMARCA1 SERPINA1 EED MET CCND3 RAD51B SRSF2 TP53 FGFR2 GNA13 UBE2V2 AKT2 CRLF2 SMARCA4 NRAS IKBKE NBN SH2D1A GFI1 CTCF FGF4 CRBN APOBEC3B HDAC1 PPP6C CDKN2B MDC1 LIG3 ELANE RMI2 CBLB MAP2K1 MSH2 MSH3 DROSHA NONO H3-3A RECQL4 DNMT3A TBL1XR1 MITF ARAF RARA SERPINB3 EPHA7 USP8 CRTC3 NEIL3 SLC34A2 AFF3 CBFA2T3 PDPK1 LZTR1 GALNT12 CDX2 TREX2 UNG CCDC6 CCNO ACKR3 CDKN1B FOXA1 DNTT RASA1 LCK DNMT1 PLXNA1 XRCC2 CHD4 TGFBR1 CDKN2A BCL10 FANCB BCOR UBE2B NOTCH4 ABI1 PTPRD PPP4R3A PARP4 FAAP24 RAD21 SOS1 CYLD FANCA TET1 CDH11 KIT LEF1 SUFU NDRG1 EWSR1 FGFR3 RRM2B PPP4R2 ATRX LIG1 CHEK2 CIC PNKP STAG2 CRKL KDM6A CD79A EPHB1 POLD4 XRCC1 TMEM127 WT1 GREM1 NEIL1 ABL1 BCL6 TET2 NME1 IRS2 WDR48 ITK CDK8 MECOM AXIN1 ELF4 UGT1A1 FH LIFR ATRIP SOCS1 CASP8 PIK3CB SRC REV3L ACVR2A BAZ1A AR PTEN TSPAN31 FANCF PRKDC ERRFI1 CUL3 TERT SHOC2 TRIM37

Column: Table3.xlsx-genomic_profile-Hugo_Symbol
Genes (434): KLF4 FAS TMEM127 DROSHA KMT2A CD274 PPARG DDX6 BCL11B DDX3X COL7A1 DICER1 ABL1 SMARCA1 FOXP1 TFE3 FGFR2 TET1 CREB3L1 GRM3 LATS1 RECQL4 ERCC6 IKBKE FGFR4 GPC3 POLI PIK3CA MAGI2 PIK3C2B H2AX TGFBR1 NF1 EME1 DDR2 RPS6KA3 TYK2 INHBA CAMTA1 CCND3 NKX2-1 NEK11 JMJD1C GLI3 SLIT2 POLG GATA3 ROCK1 PAX5 NTRK1 ADGRA2 FBXW7 PLXNB1 ASXL1 IKZF1 CDX2 PIK3CG DDR1 MSH2 PRSS1 FLT4 RUNX1T1 MECOM IGF2 HRAS JAK2 PAK1 PBRM1 BCL2L1 CTCF POLD1 ESR1 PAX3 GLI2 GATA1 MSH4 SERPINA1 ACVR1B NF2 MRE11 EPHB1 INPP4B SERPINB3 HDAC2 BARD1 POLM POLD3 FGF3 APC FAT1 POLH CYLD FAT4 FANCF MLLT3 RNF168 ROS1 ELL CIC RBBP8 HFE FGF4 DIS3L2 SMARCA4 EXO1 MUS81 CACNA1D PALB2 KEL SPTA1 MSH6 ELF3 TP53 CBFA2T3 NUP93 BLM KEAP1 CYP17A1 RICTOR CDC73 ATRX AXIN1 SLX4 SUFU BCOR SPEN FUS RAP1GDS1 CCDC6 PARP4 NBN HDAC1 PICALM GJB2 CREB3L2 DNMT3A RMI1 ERCC3 AXL GBA1 GNAS ZNF750 PRDM16 CDK2 MLH3 BUB1B JAK1 HGF ATR FGF6 RBM10 HNF1A H3-3A TBL1XR1 RAD51D BRCA2 ARAF SH2B3 EME2 TOP3A ZFHX3 EPHA2 ACVR1 TOP2A CLK2 MYCL MET MSH3 REV1 BCL11A GTF2H4 CHD1 TNK2 ERC1 GEN1 RAD54L FAM47C MTOR CLTCL1 ATP2B3 AKT3 XAB2 SDHC CUL3 SMARCA2 CDKN1C EZR UGT1A1 UBE2B NONO MPG KDM5C MS4A1 RET SF3B1 NCOA3 LIG3 NEIL3 PLCG2 REV3L FEN1 TOP3B MAP3K1 TERT SETBP1 PIK3R1 MAP2K4 LZTR1 EXT1 NSD2 POLQ CANT1 FANCA RIT1 LATS2 MDC1 CCND1 EGFR FAH BAP1 RAD54L2 RB1 PRDM1 SLC34A2 WIF1 MEN1 MAP2K1 LIG1 MPL IDH2 JAK3 GALNT12 RNF43 TIMELESS TOPBP1 MGMT FGFR3 ARID1B GLI1 CBL NTRK3 CHD2 SOCS1 PRKDC CARD11 ERBB2 KMT2C GRIN2A EPCAM CDKN1B FANCL TP63 PIK3CB PPP4R1 FH CHD4 BTK TNFAIP3 NCOR1 NRG3 B2M MGA RAD21 PRDM9 CDH11 ARHGAP5 TBX3 PIK3R2 MED12 ERCC1 KMT2D SRGAP3 EPHA3 AMER1 AFF3 POLN RAD18 AXIN2 CTNND2 IRS2 KDM5A VHL PMS2 ANK1 DCLRE1B EXT2 CDH1 XPC CHEK2 SMAD3 MAPK1 PTEN PIM1 CSF1R BRCA1 CASP8 TP53BP1 LIG4 ADAM29 ERRFI1 IGF1R SHPRH MNAT1 BMP5 PTK2 TET2 USP6 THBS2 SDHA RANBP2 FES DMC1 NCOR2 FAAP100 TSC2 PTPRT SOX2 BCL6 KRAS ERBB3 MBD4 POT1 CDK12 GNAQ TELO2 PDGFRA CDKN2A CLIP1 FGFR1 NOTCH3 HNRNPA2B1 SNCAIP KDR RPS6KB1 CSF3R EPS15 NFE2L2 GATA2 PPP4R4 RAD54B FRS2 FGF10 RNF213 LRP1B ACKR3 PTPN13 CNOT3 PPM1D PCDH9 WT1 WRN DPYD HELQ SETD2 DAXX U2AF1 SFPQ PLXNA1 TEK PDGFRB TPMT RAD51C MLH1 TREX1 PAX7 ATM ERBB4 CYP2C19 FOXL2 STK11 KIT NEIL2 LRP1 AR ABCB11 FANCD2 SRSF2 HOXA11 TGFBR2 WAS MYCN FANCI EP300 CHAF1A CRBN PTCH1 NOTCH4 ABL2 CRKL NOTCH2 PER2 CCNO DCLRE1C NFKBIA FLT1 ITGAV TCF3 ALK CTNNB1 SDHB CDK6 CREBBP TSC1 EPHA7 PTPRD FLT3 BRAF PREX2 PARP3 LEF1 PARP2 SMO CUL5 ROCK2 TAF1 KAT6A RECQL5 PER3 MAP2K2 SMAD4 ARID2 FAM135B MITF POLE ARID1A TEAD2 HLTF RAD50 FUBP1 KNL1 ENDOV DDIT3 DNMT1 CDH10
